Paper: PMC4915662
Gene lists read by software from the paper's tables and supplementary files (Rummagene). Names were converted to human gene symbols, whatever the organism studied; row order is not kept.

Column: pmed.1002041.s003.xlsx-Tabelle1-neurological_level
Caption: were referred to the Spinal Cord Rehabilitation Unit of Santa Lucia Foundation, Rome, Italy (**S3 Data**)  Methods.Data of the validation cohort.(XLSX)  Click here for additional data file
Genes (11): C3 C4A C5 C6 C7 CD1A CD2 CD4 CD6 CYRIB SLC25A5
